Source: Rummagene, which extracts columns of genes from supplementary tables. Genes are given as human symbols even where the study used another organism, and not in the table's order.

Genes (1170): SACK1E, ANK3, LGI4, RXFP1, PTPRT, DSCAML1, WDR81, VAV1, COL5A3, NYAP2, SORBS2, MBP, PDE1C, COL8A1, MYO16, PCDHA6, DOK5, ZFHX3, BAGE3, PBX1, MTUS2, PTPRD, TELO2, HS3ST6, SACS, ERVV-2, PCDHA4, CCL26, NLRP5, GNAO1, CACNG2, LRRC17, FSCN1, LHX2, RASL11B, CREBRF, NAV2, DIRAS1, COL17A1, ENTREP2, ACSL5, ROR2, GLIS1, SLC35F3, PCGF3, PIP5K1C, PGBD4, PLXNC1, RIMS2, RANBP9, PTDSS2, DIPK1C, TIMM44, PTGIS, ITIH2, TRPM1, PPP2R5C, ANKRD13D, HBG2, GPRIN3, FAM81B, BRINP1, CHODL, TRPM4, HS3ST4, TBC1D1, KLF3, SPRY2, DACT2, PTPRS, SCARB1, PPARA, BOLA2, CHLSN, FAT4, ATOSA, EMC7, GDNF, KNDC1, ACOX3, PCDHAC1, ANXA13, CDH23, CIMIP7, VIT, CSMD2, ATP10A, ADCY2, DLGAP2, LRRC4B, RESF1, TUBB8, TRIQK, CHRM3, PAX5, RBMS3, DNAJB4, C11orf16, COL4A2, UGT1A4, CPN2, CFAP46, ADGRE3, RGS20, LSM6, HECW1, PCDHA13, TRIM2, WNT3, RRAD, TMEM74, FANCM, MRO, KATNBL1, ANKRD46, RIMBP2, PSG6, TTLL2, CPQ, RCVRN, ARHGAP39, SSC5D, CASS4, KCNJ15, CCSER1, LECT2, NTN1, DLC1, SEPTIN2, NSD2, SPI1, RDH13, VAPA, ZEB2, TIGD2, KLF7, PIK3AP1, MCPH1, ANKRD44, C1QTNF12, CTNNA2, PNOC, VGLL4, FMN2, ZNF354C, HOXC4, EGF, SLC39A13, MTTP, CROCC, KLHL35, MGME1, UGT1A3, EXOC4, PLPP4, FFAR2, SLC26A11, TMEM132D, ANKRD53, TENM2, GP6, TRMT11, GRK7, RSPH6A, MYOT, WRNIP1, ERICH1, KCNB2, FAM13A, ADAMTS16, MRGBP, KCNK15, SMG1, CORO2B, RSAD1, TCF7L1, FAM120B, MYH4, NFIA, LRRC4C, TNFSF9, PRKN, AKR1C3, CLPTM1, BCAS3, AHRR, ANKS1B, COL13A1, VEGFC, DUSP5, CLIC6, PHLPP2, CRB1, GALNT7, PRMT8, RNF32, PCDH9, GFI1B, TSHZ2, NUB1, ZNF302, ARHGEF7, FCRL2, WDR20, GCNA, ADGRL2, NANOS2, FADD, RUNX1T1, ZNF317, LOXHD1, KLK12, BET1, SMURF2, SLC1A7, ADGRA1, GRM8, NTRK2, DRGX, CNTNAP2, PLCXD2, CHD7, PLA2G5, DAAM2, AFDN, CEP112, PNPLA6, INTS6, ARL5C, SPATC1L, RRP1, C1QL4, SLCO6A1, OSGIN2, DGKZ, CIITA, GNGT1, ANK2, TGFBRAP1, NINJ2, PLAT, YBEY, NXN, SERPINI1, KCNAB3, MMAA, C13orf42, C8orf76, LRRTM4, SHLD1, CSGALNACT1, PRAG1, SPARCL1, PTCH1, GLB1L2, PRKDC, LMF1, UGT1A9, KLK4, CDH4, PRDM2, SCAP, TLR5, CST7, RBFOX1, FLT3LG, BTBD2, UBE2QL1, CD82, WDR64, RMND5A, IRF2BP2, GPC1, EBF1, DEFB119, NTRK1, NLRP8, PSG5, ZNF250, TRIM4, PIPOX, HHATL, NPAS3, DMRT3, SCHIP1, MAD1L1, CNTNAP5, KCNN1, TPO, RCAN2, HPN, SLC20A2, ATP8A2, MYL12B, MYT1L, HS3ST3A1, MFAP3L, ANKRD34B, DUSP22, GRIN2A, NRP2, PRKAG2, COMMD5, ADAP1, IL20RA, ACACB, MARVELD3, KATNAL2, SPON2, ZNF337, PTPRN2, LUC7L, CSMD1, OSR2, ARHGAP15, TRIO, CCDC25, ATF4, PRRX2, METAP1D, CASP8, ARHGEF18, ADAMTS9, PTGIR, ARHGEF28, TNFAIP3, SNX29, RAB20, SNX8, SLC6A1, ZNF77, POTEI, UGT1A7, CELF2, UGT1A10, AGAP1, ASPNAT, PCDHA1, WDR25, TMEM161B, CLEC3A, ASB5, DAGLB, DSCAM, KLC1, DUSP10, RCAN3, SEMA3A, PMEPA1, NLRP10, SPATA31H1, GAB1, BAGE, PCSK5, IL22, NALF1, CAND1, PAX6, NEDD4, NBPF9, C3orf52, CUBN, TRAPPC9, PRKAR1B, OPCML, LRRC27, ACVR2A, PSG7, ANGPT2, RORB, SPHKAP, CYFIP1, SNRPN, ATP9B, MEF2C, BACH1, FBXL13, B9D1, KLK11, POLR3G, RPS29, TAF3, CNBD1, HNRNPA1, TAX1BP1, KIF26B, NFE2L1, LARGE1, QPRT, DCHS2, MYO1B, SNX5, AKR1B15, ZNF516, PRLHR, ZDHHC2, KLHL9, ST18, SERPINA6, CPA4, FAM184A, GATB, SH3BP4, KIF5C, ZNF512, STOX2, PCDHA10, SATB2, SIAH1, RRAS2, SLC3A1, ATP12A, PSG1, KLF6, KCNN3, SPOCK1, KCNAB2, HSPA12A, BCL2L1, MSX2, C6orf118, INPP5D, IL2RB, DTX1, SLC22A10, CLDN10, SGSM2, GNMT, OTUD3, DST, SRRM2, PTGER1, PLD1, SCARA5, ITPR3, OLFM1, ZFAND3, KCNQ1, MRM3, MGAT5B, F11, ID3, ATP11A, PCDHA12, RPH3AL, ANAPC16, FERMT1, ADARB1, SMOC2, ESPNL, BAG5, HSPB8, PDE9A, TMEM150B, TAF15, BRINP2, PPM1H, CABP1, BATF, SRSF5, CCDC85A, UVSSA, OR52J3, IFITM10, CD276, EPPK1, A2ML1, LMOD2, TRIML2, ETS1, PPP1R9A, PROSER2, CFAP100, NFATC1, TMEM63B, HIVEP1, PARD3, MLLT1, DAB1, ARSB, PDLIM3, GALNT13, TMEM18, KAZN, BACE2, MTMR9, PIK3R5, TBC1D22A, FMN1, GNA15, PXDN, PRSS38, SYNDIG1, NKX6-3, ROBO2, SNTG2, SP100, USH2A, UGT1A1, KIAA1217, CCDC170, OR4K14, ROBO1, TARP, SV2B, THBS1, WDR27, RGPD1, MBLAC2, HLX, FCHO2, MAGI2, RBP3, SALL3, GJB7, ZNF205, ALDH4A1, CAP2, OR5M8, GTPBP10, KRTAP8-1, RHBDF1, POTEG, GABBR2, GRK4, P2RX5, C1QTNF1, ANKRD11, STAMBPL1, TAS2R19, PPP2R2D, CA5A, MBD3L1, IL17D, SPAG17, PATJ, FAM20B, PKNOX2, CNTROB, LRRN1, NAV3, AJAP1, CUX2, CTBP1, KIF13A, NALCN, PDGFRA, ZNF827, FGF14, PLA2G4D, CIMIP1, NFIX, GATA3, CEACAM18, NCOR2, MAPK8IP3, PNPLA1, SVIL, SCAF4, TENM3, BCL11B, MYOM3, CLU, NLRP7, ZBTB46, EEIG2, CBLIF, CIMIP4, OGFOD3, ZNF589, HNMT, DTNA, ELSPBP1, CYP2C19, MTA3, ZNF581, PLEKHN1, DTNBP1, NEDD4L, IGSF21, TBC1D16, ZNF596, MUC4, NBAS, ENO1, NANOS3, TEX19, ENOSF1, IPCEF1, ATP5PF, REST, UNC79, ZNF132, CAMK1G, MUC16, GRAMD1B, CNTN6, CSNK1E, PLEKHG4B, CWH43, STK39, OR8U8, DNAI2, SERPINE2, ARSG, PCP4, XKR5, ZNF229, LMO4, LSM12, ASIC2, AOPEP, CNTN4, IL1R2, AXIN1, TFF1, ZNF282, MTCL1, ALK, CNIH1, SV2C, KCNH8, ARPP21, CRTAM, CECR2, MXD1, TRIM9, CCDC7, TRIB2, TAGAP, COL6A2, WSCD1, PTN, S1PR3, ODAPH, STX2, COA6, SLC2A7, SMYD1, KRT6A, PDCD10, HOXC6, NEMF, PCDHA2, CHL1, MCM3AP, FBXW7, SSH3, MYOF, ARFGEF3, AOC1, SLC44A3, MAML3, IGF1R, FIGN, NR3C2, GABRG3, PCCA, VPS13B, CFAP65, GALNTL6, NECTIN1, INPP5A, RBFOX3, PRDM16, KIF1B, CTDSP2, PITPNC1, PCED1B, TUBB4A, UGT1A6, ARRB1, CNDP1, TSEN2, ZHX1-C8orf76, LDHB, NAALADL2, FOXP1, U2AF2, RTL1, HTR5A, PCDHAC2, NID2, CA10, LUZP2, GNG7, ARID1B, RPTOR, PWWP3A, TRAPPC1, RARA, GRM7, LRMDA, TRAPPC12, MCM10, ASRGL1, ZNF124, RALB, NEDD9, PACS1, EGFR, PRMT2, PCDHA8, TNRC6C, ABCA13, PIEZO1, ZNF667, FAAP20, MRGPRG, NDRG4, ATP8A1, HDAC4, PCBP3, FBXL22, DIP2C, HPS1, SETD5, BCAS1, PAX3, GNG4, IQCJ-SCHIP1, SCN10A, ATP2C2, TPPP, SHC4, CCR6, GLOD4, IRX4, DOCK4, RNF144A, MDM2, MARK4, GOLGA3, FBXO3, CLK1, ADGRE1, SCOC, PCDHA11, NTM, ADGRD1, ARMC3, ATG14, ZBTB21, CDH16, DRD3, SRGAP3, ARHGAP32, GET4, HEXD, C1orf159, RAB12, TAL1, MOB2, XKR7, SAXO4, ANXA8, JPT2, ATXN2L, ZNF438, RBM15B, SYNJ2, CRACR2A, SEPTIN9, CPED1, KRT33B, ASAP1, SCN1A, TUBB2A, PACRG, NSG2, AGPAT3, DNTT, SLC16A6, NTRK3, GAS6, LGALS13, CIROZ, FBXL16, PRKAR1A, CALN1, UBASH3A, UGT2B7, KRTAP9-9, GABPA, PI16, FAM171A1, MS4A15, GLT1D1, CHRNA2, PCDHA7, POM121C, UNC13C, SHISA7, KRTAP19-1, LRCOL1, OR51B5, PLEC, PRB4, MBNL2, PCDHA9, ELANE, PPARGC1A, ELFN1, ABO, FAM181A, C1orf198, RGPD8, USP12, ZFAT, NRSN1, MBD3, AGPAT5, MROH5, CFAP61, COLEC11, IRGC, DTNB, CNGB3, POU6F2, PCMTD2, FRMD4A, PCLO, LTBP1, UNC5C, CCDC3, GRIA2, PLA2G1B, CPLX1, ZNF862, P2RX7, CLDN18, IGF2BP3, PCDHA5, IGSF11, BHLHA15, MPPED1, POTEH, FIGNL2, KDM2A, GPR139, FHIP2A, LRRK1, ADGRA3, ITGA8, ZNF536, C1R, TMPRSS9, SLC8A3, CNTN5, MRAP, DCLRE1C, CACNA2D4, C3, TPST2, CELSR1, TMEM132B, DENND2B, SLC22A23, XIRP2, SEMA5A, RAB11FIP3, PSG8, NBPF20, DUSP4, EMP2, COA8, CDH20, LSP1, USP44, GSTA3, CASZ1, RREB1, SLC13A3, TADA2B, SORBS3, VAT1L, SAMD11, PLEKHB2, CATSPER4, MYOM2, FLT4, UGT1A8, GPC6, ZNF248, CD247, UGT1A5, MBNL1, CAPZB, TFAP2B, MYO1D, PIGG, SLCO5A1, PRDM11, DNAH17, DCC, SPON1, SLC22A2, TRIM3, TSC22D1, LRFN2, RASA3, C1RL, RNGTT, ADARB2, HDLBP, COL11A1, ETS2, LRRC43, PTPRE, IGF1, SGCD, C2CD4C, AGBL4, RORA, GMDS, CCDC80, AGMO, ZC3HAV1, TRIM58, CALB1, LRTM2, TAS1R2, BDKRB2, ACKR3, CDKN2AIP, ARHGEF10, CYP4F11, RPS6KA2, CBX5, FBXL7, OVCH1, TECTA, NRAP, C8orf34, CFAP90, ARHGAP24, STARD13, EIPR1, RAP2A, IL12RB1, GRID1, PSG11, LRP1, ITPRIP, ANKRD33B, FRK, SORCS2, DGKB, CHRNA3, LDLRAD4, NBPF10, PI4K2B, OR51S1, NMNAT3, CNKSR3, NRXN3, DCLK2, NIN, KMT2E, DLD, BAIAP2L1, RYR2, PRR11, NRXN1, COL4A4, GPR158, SUMO3, CADPS, LMTK2, VSTM2A, B4GALNT3, ZNF831, A4GALT, SMAP2, CHST11, PTPN12, FSTL4, SLC2A9, SBK2, CTDP1, TEKT3, G6PC3, IFI6, VCL, PRUNE2, ENPP6, PDIA6, WNK4, XKR6, YPEL1, BANP, ATP2B2, FTCD, MYO3B, RPL26, ANKRD10, PFKP, SKI, CAMTA1, ARSJ, FRMD3, NAT1, PPP1R3B, EPHA6, KCNIP1, SYNE1, DPP10, SUMF1, ZNF423, ZNF664-RFLNA, UTP25, RETREG1, SH2D4A, CCDC40, KCNA10, ERCC1, CRBN, GPRC5B, TSPEAR, CARD11, TEK, CRAMP1, SLC25A4, XYLT1, NEBL, BBS9, C7orf57, LDHD, COL9A1, GPM6A, UST, TP53AIP1, BASP1, BBS5, SYK, KLHL41, OTULINL, SMAD9, KIF25, FOXG1, CPT1A, EFNB2, NOX3, TGM7, CPT1C, DLGAP1, EBF3, SLCO3A1, SPMIP3, SHC2, KRT31, SGCZ, KCNQ3, FBXL17, AHCYL2, NGEF, JARID2, MGAT1, PDPK1, COL6A3, PDE4DIP, KCNIP4, B3GNT7, LRP1B, CHN2, WT1, TBCD, MCTP1, MTIF3, HOXC10, SPACA4, SERPINB13, CCDC60, GATA4, PDLIM4, IPO8, SLIT1, PTPN14, DNER, FRMD4B, RFLNB, TENT5B, KIAA0930, NTNG2, SERTAD2, DNAH5, SMAD7, METTL27, EHF, NPTX2, GADL1, SSPN, CRYBA2, FHIT, BCL11A, PSG3, PIEZO2, TNS3, ZSCAN21, LACTB, ATXN7L1, ZBTB38, FAM53A, FBLN1, CDH13, ZNF787, ADGRF5, SUCLG2, RASD2, WFIKKN2, JPH3, SOX5, MSI2, HGF, NCAPD3, CEL, PCDHA3, MT1B, PXDNL, GRID2, WDR37, FER1L5, HBE1, TPM1, SCARA3, TPD52L1, TRPM3, SGSH, ZNF611, SCLY, TRMT10A, SERP2, HOXC5, ZNF579, FAM149A, ATG5, CLRN2, USP2, PGBD5, GREB1, ST8SIA2, PCOLCE2, STC2, ESCO2, TNR, ADAM19, NRXN2, EHMT1, KRTAP22-1, ANKRD30BL, SEPSECS, SLCO2B1, SYBU, MED26, DLG2, IQCF1, SDK1, ST3GAL3, SMYD3, GSDMD, KRTAP6-2, EYS, PGLYRP1, FBLN7, ZFP62, MC5R, FOSB, SERPINB9, NPFFR2, GIPC1
Column: pnas.2534171123.sd04.xlsx-Feuil1-Unnamed_14

Genes (101): GAREM2, ZNF579, JPT2, AK3, DUSP4, IFFO2, SORBS2, GP6, KCNK9, DAP, ERBB4, SOX1, CHRM3, OR4M1, PNPLA6, CPT1A, SMIM20, NBAS, TARS1, CLEC3A, PPP2R5C, MUC4, EDDM3A, GPM6A, ADGRE3, CAMTA1, SLC6A1, BRINP1, DSCAML1, DACT2, EPC1, COLEC11, CSF2RB, NLRP7, RBFOX3, FSCN1, PLAC8, SPATA18, NTRK3, EGFLAM, RGPD8, GLRX3, KCNAB3, OLFM1, CUX2, MBP, LHX2, UBE2D2, MGAT5B, PAX5, PLET1, BMS1, TUBB8, FRMD1, NEURL1B, SMYD3, FGFR2, SERPINB9, ALKAL2, MTCL1, OR1D5, RAP2A, ADCY2, GALNT13, SMYD4, NLRP6, ADAMTS16, OTUD3, SEPTIN9, ADI1, SMAP2, TMEM132D, TGOLN2, TNFRSF11B, MTIF3, JAG1, SPACA4, ARSB, SALL3, RSPO2, KLHL41, GATA3, IPO8, AHRR, B3GNT7, ZNF557, SYT6, CYP4F11, TMEM18, GNG7, PI16, DYNC1LI1, RRAS2, ALX4, FLT4, IRS2, ASCL3, NPTX2, ANAPC5, LACTB, SMOC2
Column: pnas.2534171123.sd12.xlsx-Feuil1-Unnamed_24

Genes (137): LSM12, A2ML1, ATXN7L1, PLXNC1, ATOSA, ELANE, PRKAR1A, PGLYRP1, MFAP3L, SEPTIN9, SVIL, MYO16, VGLL4, SORBS2, GRAMD1B, OVCH1, TEX19, SATB2, ZNF132, SPRY2, MBNL1, PDE9A, S1PR3, MS4A15, LSP1, C6orf118, FAM181A, BRINP2, ZNF611, PFKP, CABP1, GAS6, SPATC1L, UGT1A1, IGF1, OR5M8, PCLO, FBXO3, PTPN14, EGFR, ZNF579, GFI1B, NEDD4L, RBM15B, SSH3, FBXL22, MRAP, SAMD11, NAV2, SLC22A2, RCVRN, ADGRD1, DAGLB, PDGFRA, ATP2C2, SERPINE2, NRXN3, PDE4DIP, DGKZ, LRRC17, NKX6-3, LDHD, SRGAP3, SLC39A13, DNAJB4, ZNF205, PIPOX, TEK, POM121C, SGSM2, CPN2, KDM2A, BDKRB2, DENND2B, ARPP21, FLT3LG, WNK4, KCNJ15, WFIKKN2, LRCOL1, TP53AIP1, SPON2, RBFOX1, CCSER1, PNPLA1, NSG2, HHATL, PLEKHN1, COLEC11, SERPINA6, PI16, BAGE, POTEH, TSPEAR, RGPD8, RUNX1T1, BCAS1, JPT2, BAGE3, CALN1, ZNF512, CHL1, POTEG, LDLRAD4, ANK3, KRTAP9-9, ANK2, RCAN2, ARSJ, KCNAB2, FER1L5, CSMD1, IFI6, LRRK1, FFAR2, ACKR3, CHN2, SYNJ2, VAV1, MMAA, ACSL5, ITPRIP, NDRG4, ADGRF5, CLDN18, METTL27, CNTN4, NTM, WSCD1, CLU, ERVV-2, SLC26A11, PRSS38, REST, SMAD9, STOX2, FRK
Column: pnas.2534171123.sd14.xlsx-Feuil1-Unnamed_14

Paper: PMC13684213
